Paper: PMC9895454
Gene lists read by software from the paper's tables and supplementary files (Rummagene). Names were converted to human gene symbols, whatever the organism studied; row order is not kept.

Column: 41467_2023_36212_MOESM6_ESM.xlsx-Figure_6c-Unnamed_18; 41467_2023_36212_MOESM6_ESM.xlsx-Figure_9c-Unnamed_10; 41467_2023_36212_MOESM6_ESM.xlsx-Figure_10c-Unnamed_11
Genes (8): FN1, GAPDH, IFIH1, IRF3, RIGI, SMN1, STING1, TBK1

Column: 41467_2023_36212_MOESM6_ESM.xlsx-Figure_7c-Unnamed_10
Genes (8): FN1, GAPDH, IRF3, IRF7, RIGI, SMN1, STING1, TBK1
